Paper: PMC8651126
Gene lists read by software from the paper's tables and supplementary files (Rummagene). Names were converted to human gene symbols, whatever the organism studied; row order is not kept.

Column: pbio.3001442.s005.xlsx-S2_Table-Unnamed_4
Caption: virion morphogenesis, genome replication and repair, nucleotide metabolism, and several proteins of unknown function (**S2 Table**)  PCs generated for arTVs by vConTACT v2.0.arTV, archaeal tailed virus; PC, protein cluster.(XLSX)  Click here for additional data file
Genes (10): ATP5PF, F10, F11, F12, F2, F3, F5, F7, F8, F9

Column: pbio.3001442.s005.xlsx-S2_Table-Unnamed_5
Genes (6): ATP5PF, F11, F12, F5, F7, F8
